Paper: PMC8076743
Gene lists read by software from the paper's tables and supplementary files (Rummagene). Names were converted to human gene symbols, whatever the organism studied; row order is not kept.

Column: fcell-09-657547.nxml--Regulators
Caption: NSUN5, NSUN6, NSUN7, DNMT2, DNMT3A, DNMT3B, TET2, and ALYREF, were obtained from published literature (**Table 2**)  The list of the RNA modifying proteins involved in m5Cm5CNSUN2NSUN3NSUN4NSUN5NSUN6NSUN7DNMT1DNMT3ADNMT3BALYREFTET2
Genes (11): ALYREF, DNMT1, DNMT3A, DNMT3B, NSUN2, NSUN3, NSUN4, NSUN5, NSUN6, NSUN7, TET2
